Paper: PMC5606997
Source: Rummagene, which extracts columns of genes from supplementary tables. Genes are given as human symbols even where the study used another organism, and not in the table's order.

Column: 41467_2017_578_MOESM5_ESM.xlsx-proteinGroups-Gene_names
Caption: Cytoplasmic non-canonical poly(A) polymerases usually obtain specificity through associated RNA-binding proteins2**3**  Supplementary Data 3
Genes (236): AIFM1 ALB ATAD3C ATP2A2 ATP5F1A ATP5MK BCCIP BRIX1 CAD CALML5 CBFA2T3 CBX3 CCAR1 CCAR2 CCT7 CCT8 CLNS1A CNOT1 COPA COPG2 CORO1C CTPS1 DCAF4 DCD DDX17 DDX21 DDX39B DDX3X DDX5 DHCR7 DHX15 DHX9 DNAH2 DNAJA1 DNAJA2 DPM1 DSG1 DSP DYNC1H1 DYNC1I2 EFTUD2 EIF3B EIF3D EIF3H EIF4A3 EIF4B EIF6 EMD EPPK1 EPRS1 ERLIN1 ERLIN2 FADS2 FAF2 FAM184B FANCI FASN FNDC3A GCN1 GGCT GIGYF2 H4C1 HACD3 HACL2 HNRNPA2B1 HNRNPA3 HNRNPAB HNRNPD HNRNPDL HNRNPF HNRNPH3 HNRNPK HNRNPL HNRNPM HNRNPR HNRNPU HOXD8 HSP90AA1 HSP90AB1 HSPA5 HSPA8 HSPA9 HSPD1 IGF2BP1 ILF3 IRS4 IVNS1ABP JUP KDELR2 KPRP KRT1 KRT13 KRT18 KRT2 KRT6B KRT9 LARGE1 LARP1 LARS1 LBR LUC7L3 MAP1B MATR3 MMS19 MMS22L MSH6 MYO18B MYO7B NONO NOP58 NPM1 NUAK1 NUCLEOLIN NUDCD2 NUP107 NUP133 NUP160 NUP205 NUP210 P4HA1 PABPC1 PABPC4 PAF1 PAIP1 PAIP2 PAIP2B PANX2 PARK7 PHGDH PIEZO2 PLEC PRKAR1A PRKDC PRMT5 PRPF19 PRPF31 PRPF6 PRPF8 PRPS2 PRPSAP1 PRPSAP2 PRSS3 PSMC4 PSMC5 RBM10 RBM39 RBM7 RFC3 RIOK1 RITA1 RPL11 RPL14 RPL15 RPL18 RPL18A RPL19 RPL21 RPL23 RPL27A RPL28 RPL3 RPL31 RPL32 RPL4 RPL5 RPL6 RPL7 RPL7A RPL8 RPLP1 RPLP2 RPN1 RPS18 RPS2 RPS3A RPS5 RPS6 RPS8 RRS1 S100A8 S100A9 SERBP1 SF3A3 SF3B1 SF3B2 SF3B3 SFPQ SFXN1 SLC1A5 SLC25A1 SLC25A10 SLC25A11 SLC25A13 SLC25A22 SLC25A3 SLC25A5 SMTNL2 SNRNP200 SNRNP40 SNRPD1 SPCS2 SRRT SRSF1 SRSF3 SSR4 STK38 SUGT1 SUMO1 SYF2 SYNCRIP SYNJ2 TELO2 TENT5C THRAP3 TIMM50 TMEM33 TNRC6C TNXB TOMM22 TUBA1C TUBB TUFM TXN U2SURP USP11 VCP VIM WDR77 XPO1 XPOT YBX1 YBX3 YWHAE YWHAZ ZNF711 ZSWIM6

Column: 41467_2017_578_MOESM4_ESM.xlsx-polyA_overlap-SDF4
Caption: This approach allowed us to identify 1744 mRNAs for SKMM1 and 659 mRNAs for H9**2**  Supplementary Data 2
Genes (244): ABHD12 ABHD14A ADA2 ADAM15 AGA ALG8 APLP1 APLP2 APMAP ARSA ATP13A1 ATP1B3 ATP6AP1 ATP6AP2 ATP6V0B ATRAID B2M BCAP31 BGLAP BSCL2 BSG BUD23 C4A C4B CALR CARHSP1 CD320 CD3E CD59 CD63 CD68 CD81 CDH15 CEP295NL CERCAM CHID1 CIITA CLGN CLU CNPY2 CPVL CREG1 CTSA CTSB CTSD CTSF CTSZ CYB5R1 CYBA DDOST DDRGK1 DERL3 DNAJB11 DNASE2 DPM3 DPP7 EDF1 EIF3K EMC1 EMC10 EMC3 EMC4 EMC7 EMID1 EMP3 ERAP1 ERGIC3 ERP29 ETFB EXT2 FKBP11 FKBP2 FTL FUCA1 FUCA2 FUNDC2 FXYD5 G6PC3 GAA GALNT14 GANAB GBA1 GGH GGT1 GLA GLB1 GLB1L2 GLG1 GLMP GM2A GNAS GNPTG GNS GOLGA8A GOLM1 GPAA1 GPR108 GPX1 GRN GSTO1 GSTP1 GTF3A GUSB HEXA HEXB HINT1 HLA-A HLA-B HLA-C HLA-E HSP90B1 ICAM2 ICAM3 IFI27L2 IFI30 IGFLR1 ITFG1 ITGA7 ITGB5 ITGB7 ITM2C JCHAIN JSRP1 KRTCAP2 LAMC1 LAMP1 LGALS1 LGMN LIPA LMAN2 LRP1 LRP10 LRPAP1 LY6E MAN1B1 MAN2B1 MAN2B2 MFGE8 MPND MRPL23 MRPL41 MYDGF MYL6 MZB1 MZT2B NAGA NAGLU NAPSA NAXE NDUFA11 NDUFA13 NDUFB11 NDUFB7 NDUFB8 NEU1 NOMO1 NOMO2 NOMO3 NPC2 NTHL1 NUCB1 NUCB2 NUDT9 OAZ1 OS9 P3H1 P4HA2 P4HB PAGE5 PARK7 PBXIP1 PCYOX1 PDIA3 PDIA5 PDIA6 PET100 PIGK PIGT PIK3R2 PLAC1 PLD3 PLD4 PLOD1 PLOD3 PLTP PMF1-BGLAP PPIB PPP1R7 PRCP PRDX4 PRDX5 PRKCSH PRXL2A PSAP PSMB6 PXDN QSOX1 RABAC1 RNASEH2C RNASEK RNASET2 RPN1 RPN2 S100A4 SCPEP1 SEC11C SELENOM SIAE SIL1 SLC26A6 SLC35B1 SLC38A5 SLC75A1 SMPD1 SNURF SNX22 SRGN SSR4 SUMF2 TAPBPL TCN2 TECR TEX264 TIMP1 TIMP2 TJAP1 TMBIM6 TMED3 TMED9 TMEM132A TMEM147 TMEM179B TMEM205 TMEM208 TMEM258 TMEM59 TPP1 UBA52 UBB UFD1 UGGT1 VKORC1 YIF1B ZNF740
